Paper: PMC11798943
Source: Rummagene, which extracts columns of genes from supplementary tables. Genes are given as human symbols even where the study used another organism, and not in the table's order.

Column: fimmu-15-1427626.nxml-Table_1-Gene
Genes (12): CD163, CYBB, ELF3, FCN1, GPR65, LCN2, LTF, PROM1, S100A4, SOX4, TGFBI, TNFAIP8

Column: Table2.xlsx-Hub_genes_in_WGCNA-Table_Hub_Genes_in_WGCNA
Genes (365): A2M, ACTN1, ADAM10, ADAMTS1, AEBP1, AGR2, AHR, AKR1B1, ALDH18A1, ALDH1A3, ALOX5, ALOX5AP, ANXA1, ANXA2, ANXA3, ANXA4, ANXA5, AOAH, APOBEC3G, ARF4, ARHGAP15, ARHGDIB, ARL4C, ARL6IP5, ARPC1B, ARPC2, ARPC5, BASP1, BAZ1A, BIRC2, BIRC3, BZW2, C1QA, C1QB, C1R, C1S, C2CD2, C3, C3AR1, CAP1, CASP1, CASP4, CCL19, CCL2, CCL21, CCL5, CCND2, CCR2, CCT3, CCT4, CD163, CD1D, CD2, CD24, CD27, CD37, CD3D, CD44, CD48, CD52, CD53, CD63, CD74, CD86, CDH3, CDH6, CFB, CFD, CH25H, CHST15, CKLF, CLDN1, CLEC10A, CLEC2D, CLEC4A, CLIC1, CLU, COL15A1, COL16A1, COL1A1, COL1A2, COL3A1, COL4A1, COL4A2, COL5A1, COL6A3, COPB1, CPA3, CPVL, CRLF3, CRTAM, CSF1R, CSK, CST6, CSTA, CTSS, CX3CR1, CXCL1, CXCL6, CYBB, CYFIP1, DACT1, DAP3, DAPP1, DDR1, DEK, DHX15, DNMT1, DOCK10, DOCK2, DOK5, DSE, DYNLT1, DYRK2, EIF3D, EIF3E, ELF3, ELF4, EMP3, ENAH, ENTPD1, EPB41L2, ERGIC3, EVI2A, EVI2B, EXT1, EZH2, FAM110B, FAS, FBN1, FCER1G, FCN1, FGF7, FHL2, FKBP11, FLNA, FPR3, FSTL1, FXYD5, GALNT1, GALNT3, GALNT7, GBP2, GLB1, GLIPR1, GPR18, GPR183, GPR65, GZMA, GZMK, HCK, HCLS1, HIF1A, HNRNPR, HOPX, HSBP1, HTR2B, IFI16, IFITM1, IFITM2, IFNGR2, IGSF6, IL10RA, IL7, IL7R, IMPDH2, INPP5D, IQGAP1, IRF8, ISG20, ITGA4, ITGAM, ITGB2, ITGB6, ITK, ITPR3, KDM5B, KLRB1, KRT19, LAIR1, LAMC1, LAPTM4B, LAPTM5, LBR, LCK, LCN2, LCP2, LIPA, LPAR1, LPXN, LST1, LTB, LTF, LXN, LY86, LY96, LYN, LYZ, MAGED1, MAN2B1, MANF, MAP3K1, MARCKS, MARCKSL1, MDK, MEF2C, MICALL2, MMD, MMP2, MMP7, MNDA, MNS1, MS4A4A, MS4A6A, MYC, MYO1F, MYOF, NAGK, NCF2, NECAP2, NLGN4X, NME1, NMI, NNMT, NPY5R, NRP1, NUP85, OSMR, P2RY13, PARP12, PARP8, PDIA6, PDLIM1, PFKFB3, PFKP, PFN1, PHLDA2, PIK3CG, PLAC8, PLK2, PLP2, PLSCR1, PMAIP1, PMP22, POSTN, PPIC, PPT1, PRC1, PRDX4, PROM1, PRR5L, PSMB10, PSMB8, PSMB9, PSME1, PSTPIP2, PTEN, PTPN6, PTPRC, PTPRE, PTPRK, PVRIG, PYCARD, PYGL, QPCT, RAB32, RAC2, RAP2B, RARRES1, RASSF2, RFTN1, RGS19, RHOA, RHOF, RNASE6, RNASET2, RPL35A, RPL36, RPLP2, RPS19, RPS3, RUNX3, S100A10, S100A11, S100A13, S100A4, SACS, SAMSN1, SCARA3, SDCBP, SEC11A, SEC61G, SERPINA3, SERPING1, SH2B3, SH3BGRL3, SLC75A1, SLPI, SMARCE1, SOX4, SOX9, SPON1, SPON2, SRGN, SRI, SSR2, SSR4, STK17A, SYT11, TAC1, TCIRG1, TDO2, TES, TESC, TFPI2, TGFB2, TGFBI, THBS2, TIMP1, TLE1, TLR1, TLR2, TLR5, TLR7, TMC6, TMEM43, TMEM87A, TMSB10, TNC, TNFAIP6, TNFAIP8, TNFRSF17, TNFRSF1B, TP53, TPBG, TPD52L1, TPM1, TPST1, TRAF3IP3, TRAM1, TRIM22, TRIM38, TSPAN13, TSPO, TUBA1A, TUBA1B, TUBB, TUBB6, TWF2, TXNDC9, TYROBP, UCP2, USP3, VCAM1, VCAN, VIM, VSIG4, VTCN1, VWA5A, WDR1, WFDC2, XBP1, XRCC5, YWHAH, ZNF207

Column: Table4.xlsx-Features_Selection-Table_Features_Selection
Genes (46): ACTN1, ANXA1, C3, CASP1, CCL5, CD163, CD44, CDH3, CPVL, CSF1R, CXCL1, CYBB, ELF3, FCER1G, FCN1, FHL2, GPR65, ISG20, ITGAM, ITGB2, KRT19, LCN2, LTF, LYZ, MARCKS, MYOF, PHLDA2, POSTN, PROM1, PSMB10, RARRES1, S100A4, SERPINA3, SLPI, SOX4, SOX9, TGFBI, TIMP1, TNC, TNFAIP8, TPM1, TUBA1A, UCP2, VCAM1, VCAN, VIM
